Paper: PMC8017643 (part 2 of 5)
Gene lists read by software from the paper's tables and supplementary files (Rummagene). Names were converted to human gene symbols, whatever the organism studied; row order is not kept.

Column: 13195_2021_810_MOESM9_ESM.xlsx-NegativeEnriched_Hippocampus-SYMBOL
Caption: DisGeNET (version v7.0; http://www.disgenet.org/) gene sets (Additional file 1: Supplementary Figure S3; Supplementary Tables **8**)  Additional file 9
Genes (956): AANAT, ABCB4, ABCB6, ACAT1, ACIN1, ACTB, ACTG1, ACTL6A, ACTL6B, ACVR1, ADAMTS9, ADARB2, ADD3, AFG3L2, AGRN, AGTR2, AHI1, AHR, AIMP2, AIRE, AK2, AK5, AKIP1, AKT1, ALDH18A1, ALDH1A1, ALDH1A2, ALDH3A2, ALG14, ALG2, ALOX12B, ALPK1, ANKRD11, ANO3, AP1B1, AP1S2, AP4E1, APC, APC2, APEX1, APLN, APOA1, AQP9, AR, ARHGEF28, ARHGEF6, ARHGEF9, ARID1B, ARID4B, ARMC9, ARX, AS3MT, ASPM, ATAD3A, ATAD5, ATG16L1, ATM, ATP1A3, ATP1B1, ATR, ATRIP, ATRX, ATXN10, ATXN2, ATXN7, AUTS2, B9D1, BBS10, BBS5, BBS7, BCAR1, BCL11B, BCL6, BCL9, BCOR, BCORL1, BEGAIN, BHLHE40, BIRC2, BIRC6, BMP2K, BRAF, BRD2, BRSK2, BUB1B, C4A, CA4, CACNA1B, CACNA1C, CACNA1D, CACNA1H, CACNB2, CADPS2, CALB2, CAMK2A, CAMK2B, CAMKV, CAPN10, CAPN3, CASP1, CASP8, CAT, CAV1, CBL, CBLB, CC2D2A, CCBE1, CCDC28B, CCDC39, CCDC40, CCDC6, CCDC63, CCDC86, CCND1, CCND2, CCNE1, CCNE2, CCNO, CCR2, CD24, CD36, CD83, CDC6, CDH1, CDH9, CDK2, CDK4, CDK6, CDK8, CDKL2, CDON, CEBPA, CEBPB, CECR2, CELSR3, CENPE, CEP104, CEP135, CEP152, CEP164, CERKL, CERS6, CFAP221, CHD4, CHD8, CHEK1, CHEK2, CHM, CHRM1, CHRM5, CIBAR1, CITED2, CLNS1A, CLRN1, CMIP, CMTR2, CNKSR2, CNOT1, CNOT3, CNR1, CNR2, COL12A1, COL13A1, COL5A2, COL8A1, COLQ, COPB2, COQ8A, CORO1A, CP, CPEB1, CPLX2, CPT1C, CREBBP, CRH, CRPPA, CSF1, CSMD3, CSNK2A2, CSPP1, CTBP2, CTNNB1, CXCL10, CXCR4, CYP26A1, DACT1, DAPK1, DAPK2, DBP, DBR1, DCAF17, DCLRE1C, DDC, DDIT4, DEAF1, DENND1B, DESI2, DHODH, DICER1, DIO3, DLAT, DLC1, DLG3, DLG4, DLGAP1, DLK1, DLX2, DMXL2, DNA2, DNAAF11, DNAAF3, DNAAF4, DNAAF5, DNAH1, DNAH11, DNAH8, DNAH9, DNAI2, DNAJC10, DNAL1, DNM1, DOCK4, DOK7, DONSON, DPAGT1, DPP6, DPYD, DRC4, DRD2, DRD5, DSP, DYNC1I2, DYNC2LI1, DYRK1A, DYRK1B, DYRK2, DYSF, E2F3, EARS2, EDNRB, EEF2K, EFNB1, EGFR, EHD3, EHMT2, EIF2AK3, ELMO1, ELOVL2, ELP2, EML4, ENOX2, EP300, EPHA4, EPM2A, ERBB2, ERBB4, ERCC1, ERCC3, ERCC6, ERF, ERG, ERRFI1, ESR1, ETV1, EVC, EVC2, EWSR1, EYA1, EZH2, F5, FAAH, FAM110B, FAM13A, FAM161A, FAM184B, FANCA, FANCF, FANCI, FANCM, FAS, FASLG, FASN, FAT4, FBN2, FBXO11, FBXO6, FBXO7, FBXW7, FCSK, FEZF1, FGD1, FGF13, FGFR1, FHL3, FIG4, FJX1, FKBP15, FKBP5, FKRP, FLRT3, FLT3, FLVCR1, FOS, FOXF1, FOXF2, FOXG1, FOXJ1, FOXO1, FOXRED1, FREM1, FRMPD4, FSCN2, FUS, FUZ, FXYD3, FYN, GAA, GABRA2, GABRA5, GABRB3, GAD1, GAD2, GALE, GAR1, GAS2L2, GCDH, GCK, GCLC, GDI1, GEN1, GFM2, GLP1R, GNA11, GNAQ, GNAS, GNPDA2, GOLM1, GON4L, GPC3, GPC4, GPD2, GPHN, GPR155, GPT2, GPX1, GPX6, GREM1, GRHL3, GRIA1, GRIA2, GRIK2, GRIK4, GRIN2A, GRIP1, GRK3, GRM5, GSR, GSTO1, GUCY2F, GUF1, GYG1, HAPLN1, HAUS6, HCFC1, HDAC1, HDAC6, HES1, HES5, HGSNAT, HIF1A, HK1, HK2, HLA-A, HMOX1, HNF1B, HNRNPDL, HNRNPK, HNRNPR, HOMER3, HPS1, HSPA12A, HSPB1, HTR2B, HTR2C, HTR3A, HTR4, HTRA2, HYCC1, HYDIN, HYLS1, IARS2, ICAM2, ICAM5, ICOS, ICOSLG, ID2, IDH3A, IFI27, IFT122, IFT140, IFT88, IGFBP3, IL12RB1, IL17RD, IL18RAP, IL1R1, IL2RA, IL2RG, IL33R, IMPDH2, INHBA, INPP5A, INVS, IQCB1, IQGAP2, IQSEC2, IQSEC3, IRAK1, IRF1, IRF2BP2, IRF5, IRS2, ITGA4, ITGA8, ITGAL, ITGB2, JAG1, JAK1, JMJD1C, JMJD6, JUN, JUND, KANK2, KAT6A, KATNAL2, KCND3, KCNQ5, KDM4A, KDM4C, KDM5B, KDM6A, KDSR, KIF2A, KIT, KLF2, KLHL7, KMT2A, KMT2B, KMT2C, KMT2D, KMT2E, KNL1, KPNB1, KRT1, KRT15, KRT5, KSR2, L3MBTL2, LAMB1, LAMB2, LAMP2, LAS1L, LATS1, LATS2, LCA5, LGR5, LGR6, LHB, LIG4, LINS1, LMO1, LMO2, LPL, LRCH1, LRG1, LRP1B, LRP2, LRP4, LRPPRC, LRRC56, LRRK2, LTBP4, LYST, MAGEL2, MAGI2, MALT1, MAP1B, MAP2K1, MAP2K4, MAP3K4, MAP4K3, MAPK1, MAPT, MARK4, MAST1, MAST4, MC4R, MDH2, MED12, MED12L, MED13L, MED16, MED23, MEF2C, MERTK, MFSD2A, MGMT, MICU1, MINPP1, MKI67, MKS1, MLLT10, MNT, MPDZ, MPL, MPO, MRPS33, MSH3, MSH6, MTF1, MTHFD1, MTMR14, MTMR4, MTR, MTRR, MUTYH, MYBPC3, MYCL, MYH7, MYLK, MYO18B, MYO5B, MYSM1, NAA10, NAF1, NAGLU, NARS2, NBEA, NCAPD3, NCKAP1, NCOA4, NCOA6, NDUFA10, NDUFA9, NDUFS1, NDUFS3, NEDD4L, NEK10, NEK2, NEURL1, NEUROD1, NEUROD2, NFIB, NFKB1, NFKBIA, NGF, NKX2-1, NLGN1, NLGN3, NMNAT1, NNAT, NOP56, NOP58, NOS2, NPHP4, NPHS1, NPM1, NPM3, NPY1R, NPY2R, NR2F2, NR3C2, NR4A2, NRARP, NRAS, NRL, NRP1, NRP2, NSA2, NSD1, NSF, NSMF, NSUN7, NTNG2, NTRK2, NUCB1, NUP107, NUP205, NUP214, NUP93, NUP98, NUPR1, OCLN, ODAD1, ODAD2, OFD1, OLFM4, OPCML, OPHN1, OPRL1, ORC1, ORC6, OSMR, OXTR, P2RX7, PABPC1, PAG1, PARN, PARP1, PCBD1, PCDH19, PCM1, PDCD4, PDGFB, PDXK, PDYN, PEAK1, PECR, PER1, PER2, PER3, PFKL, PGAM2, PGAP2, PGBD5, PGM3, PHF2, PHF21A, PHF6, PHKA2, PHLPP1, PIBF1, PIGB, PIGP, PIK3CB, PKD1, PKP2, PLAA, PLAUR, PLCB1, PLCE1, PLEKHA1, PLOD3, PLPP3, PLPPR1, PML, PMS2, PNKP, PNPT1, POLD1, POLE, POLR2A, POMC, POMGNT2, POPDC1, PORCN, PPARA, PPM1E, PPP1R12A, PPP2R1A, PPP3CA, PRDM11, PREP, PRKAG2, PRKCE, PRKCG, PRKDC, PRKG1, PROK1, PROKR2, PROX1, PRPF31, PRPF4, PRPF6, PRR12, PRRT2, PSEN2, PSMC5, PSMD6, PTCD3, PTCH2, PTER, PTGER3, PTGER4, PTGIS, PTGS2, PTK2B, PTS, PUS7, PXDN, PYCR1, QPCT, RAB39B, RAC1, RAD21, RAD50, RAD54B, RAF1, RAI1, RALGDS, RAP1GAP, RAPGEF5, RARS1, RASA1, RASL11A, RB1, RBBP8, RBFOX1, RD3, RDH12, REEP6, REST, RET, RFX5, RIPOR2, RNF182, ROBO4, ROR1, RP1, RPGR, RPP38, RPS6KB1, RSPH1, RSPH3, RSPH4A, RSPH9, RTEL1, RUFY3, RUNX2, RYR3, SALL2, SALL3, SALL4, SAMHD1, SCFD1, SCN3A, SCN5A, SCN7A, SCN9A, SCNN1A, SEC31A, SEMA3E, SEMA3F, SEMA5A, SERPINE1, SESN2, SETD1A, SETD2, SETD5, SETDB1, SF3B1, SF3B4, SFRP1, SFSWAP, SGCG, SGK1, SH3RF3, SHANK3, SHMT1, SHROOM4, SKI, SKP2, SLC16A2, SLC17A7, SLC18A3, SLC19A3, SLC1A1, SLC1A3, SLC22A15, SLC24A3, SLC25A1, SLC25A22, SLC26A4, SLC40A1, SLC45A2, SLC4A7, SLC6A1, SLC7A14, SLC7A8, SLC9A1, SLC9A2, SLC9A6, SLCO2A1, SLIT2, SLIT3, SLK, SLX4, SMAD1, SMAD3, SMC3, SMO, SMOC1, SMPD3, SMURF1, SMYD4, SNAP25, SNCA, SNRNP200, SOD2, SOD3, SON, SOS1, SPEF2, SPEG, SPEN, SPG11, SPOP, SPTAN1, SRC, SRD5A3, SRF, SRM, SRP68, SRR, SRSF2, SST, SSTR2, SSTR3, ST18, STARD9, STAT5B, STK32A, STK32B, STK4, STN1, STRADA, SUFU, SULF2, SYN2, SYNGAP1, SYT2, SZT2, TACR1, TAOK1, TBC1D8B, TBCD, TBK1, TBX2, TCEA2, TCF12, TCF20, TCOF1, TCTN3, TDP1, TERT, TET2, TET3, TFRC, TGFB2, THADA, THBD, THRA, THSD4, THSD7A, TIMM10, TINF2, TLR4, TMEM138, TMEM17, TMEM231, TMEM67, TNFAIP3, TNFRSF14, TNFRSF21, TNPO3, TOB1, TOPORS, TOR1A, TP53, TP53BP1, TPR, TRAF7, TRAIP, TRANK1, TRIM24, TRIM27, TRIM28, TRIM33, TRIM8, TRIO, TRIT1, TRMT10A, TRPC6, TRPM7, TRRAP, TSC2, TSEN54, TTC8, TTN, TTR, TUB, TUBB2A, TUBGCP3, TWF1, TWIST1, TWNK, TWSG1, TYK2, TYMS, UBAC2, UBR5, UBR7, UFD1, UHRF1, UPF3B, UPP2, USH1C, USH1G, UST, UTP25, UTS2, VAMP1, VANGL2, VCAN, VCL, VEGFA, VIPAS39, VLDLR, VPS33B, VPS53, WASF1, WDR11, WDR19, WDR26, WDR37, WDR62, WDR77, WHR1, WNT4, WNT7A, WRN, WT1, XPO5, XRCC1, XRCC6, ZAP70, ZBTB16, ZBTB24, ZCCHC14, ZEB2, ZFAND3, ZFP57, ZFPM2, ZFYVE26, ZKSCAN3, ZMYM3, ZMYND10, ZMYND11, ZNF335, ZNF408, ZNF423, ZNF462, ZNF526, ZNF592, ZNF804A, ZNRF3

Column: 13195_2021_810_MOESM9_ESM.xlsx-PositiveEnriched_Hippocampus-SYMBOL
Caption: DisGeNET (version v7.0; http://www.disgenet.org/) gene sets (Additional file 1: Supplementary Figure S3; Supplementary Tables **8**)  Additional file 9
Genes (937): A4GALT, AASS, ABCA7, ABCB1, ABCB7, ABCC9, ABCF1, ABHD5, ACADM, ACBD5, ACE, ACRBP, ACY1, ADAM9, ADCY1, ADCY2, ADCY7, ADCY8, ADCYAP1R1, ADIPOR1, ADORA1, ADORA2A, ADRA1B, ADRB2, AFG1L, AGTR1, AHCY, AIFM1, AIP, AKAP12, AKAP5, AKT2, ALAS2, ALDH1A1, ALDH1A2, ALDH1A3, ALDH2, ALDH7A1, ALOX12, ALOX5, ALOX5AP, ALPL, ALX4, ANGPT1, ANGPT2, ANK1, ANKK1, ANO10, ANXA1, ANXA2, ANXA4, ANXA5, AP1S3, AP3D1, APLP2, APOBEC3B, APOD, APP, AQP9, ARFGAP2, ARG1, ARG2, ARHGAP29, ARHGDIA, ARL6IP5, ARRB1, ASAH1, ASAP1, ASNS, ASPN, ASS1, ASTN2, ATF4, ATG7, ATIC, ATP1A2, ATP1B2, ATP5F1B, ATXN1, AVPI1, AVPR2, AXIN2, B2M, BAAT, BAG1, BAG3, BAIAP2L1, BCAR3, BCAT1, BCHE, BCL2, BCL2A1, BCOR, BECN1, BGN, BICC1, BICD2, BLVRA, BMAL1, BMP4, BMP6, BMP7, BNC2, BNIP3, BPNT1, BRDT, BRIP1, BSG, BST1, BTK, C1QA, C1QB, C1QC, C5, CA3, CABP4, CACNA1A, CACNA2D2, CACNA2D4, CACNB4, CALCA, CALR, CALU, CANT1, CANX, CAPG, CARD9, CASP1, CASP12, CASP8, CASQ2, CAST, CASZ1, CAV1, CAV2, CAVIN1, CBLN2, CCDC80, CCDC92, CCK, CCL24, CCN1, CCN2, CCNG1, CCR2, CCT3, CCT5, CD14, CD163, CD164, CD209, CD59, CD82, CD83, CDC42BPG, CDH1, CDH23, CDKN1A, CDKN1B, CDS1, CELA1, CFH, CFL2, CHN2, CHPT1, CHRM2, CHRM3, CHRNA4, CHRNB3, CHST14, CISH, CKB, CKM, CLDN1, CLDN14, CLEC10A, CLEC12A, CLIC1, CLIC4, CLOCK, CLU, CMC2, CNN2, CNTN3, COA3, COCH, COL10A1, COL11A2, COL14A1, COL1A1, COL1A2, COL2A1, COL3A1, COL4A5, COL4A6, COL9A1, COL9A2, COMP, COMT, CORIN, CORO1C, COX14, COX5A, COXFA4, CP, CPT1B, CREB5, CREM, CRH, CRY1, CRYAB, CRYBB1, CSF1R, CSNK1E, CSRNP3, CSRP1, CST6, CTF1, CTNNA1, CTNNA2, CTNNA3, CTSB, CTSD, CTSH, CTSK, CWH43, CX3CL1, CX3CR1, CXCL12, CXCL14, CYBB, CYCS, CYP1A1, CYP1B1, CYP26B1, CYP27A1, CYP2S1, CYP8B1, CYSLTR2, DAAM2, DCBLD2, DCLK1, DDAH2, DDIT3, DDR2, DECR1, DHCR24, DHCR7, DHRS7, DLG1, DNAH5, DNAJB11, DNAJC12, DNMT1, DOK3, DOK5, DPP4, DPYSL2, DRD2, DSC3, DTX1, DTX4, DUSP2, DUSP4, DYM, E2F1, EBF1, EBI3, ECE1, EDEM1, EDIL3, EDN1, EFEMP1, EFNA1, EGR1, EGR3, EIF1AX, EIF2AK3, EIF4A2, ELMO1, ELOVL5, EMB, EMP1, ENO2, ENSA, EPB41L3, EPHA1, EPHA10, EPHA2, EPHA3, EPHB1, EPHB4, EPOR, ERGIC3, ESR2, ETNK1, ETV6, EVL, EXT1, EXT2, EZR, F12, F13A1, F9, FABP3, FADD, FAH, FASTKD2, FAT2, FAT3, FBLN5, FBXW7, FCGR2B, FDFT1, FEN1, FEZ2, FGF1, FGF17, FGF18, FGF3, FGF9, FGGY, FKBP2, FMO1, FMR1, FN1, FNDC4, FOLR2, FOS, FOXC1, FOXC2, FOXI1, FOXP3, FRK, FSD1, FSTL1, FUT4, G6PD, GABRA1, GADD45A, GALR3, GAS6, GATA3, GATA6, GATAD1, GDI2, GFAP, GJA5, GJB2, GJB6, GLA, GLO1, GLRX3, GLUL, GNA13, GNAT1, GNB1, GNB3, GNG11, GOT1, GP1BA, GPD1L, GPR179, GPRC5A, GPT, GPX1, GPX4, GRB7, GRIK3, GRK2, GRM3, GRM4, GSDME, GSN, GSTK1, GSTM1, GSTP1, GUCY1A1, GUCY2D, GUSB, GYPC, H1-2, H2BC14, H6PD, HBA2, HBB, HCRTR1, HDAC5, HDGF, HDHD2, HEY2, HIP1R, HJV, HLA-A, HLA-DQA1, HLA-DQB1, HMGCR, HMMR, HOMER1, HP, HPN, HPSE, HR, HSD17B4, HSDL2, HSF4, HSP90AA1, HSP90B1, HSPA1L, HSPA4, HSPA5, HSPA8, HSPB1, HSPB8, HSPE1, HSPG2, HSPH1, HTR1B, HTR1D, ID1, ID3, IER2, IFI44, IFIH1, IFNLR1, IGF1, IGF1R, IGF2, IGFBP5, IKZF1, IL4R, IL6ST, ILDR1, INA, ING1, INHBA, INPP5A, INSIG1, INSRR, IPCEF1, IRF6, ITGA5, ITGA9, ITGB1, ITGB1BP1, ITGB5, ITPR1, ITPR3, JAK2, JCAD, JPH2, JUND, JUP, KAT2B, KCNA2, KCNA5, KCNE5, KCNH2, KCNJ11, KCNK2, KIF7, KLF6, KLHDC7A, KRAS, KRT20, L3MBTL3, LAMA4, LAMP2, LAMTOR5, LAT, LCAT, LDHA, LDHB, LDLR, LEPR, LETM1, LGALS1, LMX1B, LOX, LPAR1, LPGAT1, LRMDA, LRRK2, LSR, LTBP3, MACO1, MAFB, MAG, MAGI1, MAOB, MAP1LC3B, MAP3K5, MAP6, MAPK11, MAPK13, MAPK6, MAPK9, MAPKAPK3, MAPT, MARCHF8, MDK, MED28, MEIS1, MEIS2, MEOX1, MFF, MGLL, MGP, MIF, MLH3, MLXIPL, MME, MMP11, MMP14, MMP2, MRAS, MRC1, MRC2, MRPL9, MSN, MSRB3, MTHFD2, MYDGF, MYL4, MYL6B, MYO1B, MYOD1, NACA, NAGA, NANS, NCAPG2, NCF1, NDEL1, NDRG1, NDRG2, NDUFS8, NECTIN2, NEFH, NEFM, NFE2L2, NFYA, NHERF2, NID1, NLK, NMNAT2, NOD2, NOS3, NPPA, NPPC, NPSR1, NQO1, NQO2, NR1H2, NR1H3, NR3C1, NR4A1, NR4A2, NRAS, NREP, NRSN1, NTRK1, NTRK2, NTS, NUAK1, NUPR1, OAT, ODC1, OGN, ORMDL3, OXCT1, OXR1, P2RX1, P2RY1, PACSIN2, PAK1, PAM, PBX1, PC, PCDHA3, PCNT, PCOLCE, PCYT1A, PDE4B, PDE4D, PDE8B, PDGFA, PDGFD, PDGFRB, PDIA3, PDLIM3, PDRG1, PDYN, PDZK1, PECAM1, PEX13, PEX2, PEX6, PEX7, PF4, PGK1, PHACTR1, PHB1, PHLDA1, PHLDB2, PIK3CA, PIK3R1, PIM1, PIN1, PIP4K2A, PISD, PLA2G4A, PLAU, PLCB4, PLCD1, PLCG1, PLD1, PLD4, PLEK, PLEKHO1, PML, PODXL, POLD1, POLG, POU3F4, PPM1B, PPP1CB, PPP2R1B, PPP2R2C, PRCC, PRDX1, PRDX2, PRDX4, PRG4, PRKAA2, PRKCB, PRKCD, PRKCQ, PRKCZ, PRNP, PRODH, PROS1, PRTN3, PSD2, PSEN1, PSMB1, PTEN, PTGDS, PTGER3, PTGES, PTGES2, PTGES3, PTGIS, PTH1R, PTHLH, PTK2, PTN, PTPA, PTPN11, PTPN22, PTPN5, PTPRD, PTTG1, R3HDM2, RAB11B, RAB28, RAB7B, RAD21, RALBP1, RAP1GAP, RAPGEF3, RARG, RASGEF1B, RB1, RBP1, RBP4, RBPJ, RCAN1, RDX, RECQL4, REEP1, REEP5, REL, RELA, RELN, RET, RFLNB, RGS2, RGS6, RHO, RHOA, RHOBTB1, RHOBTB2, RHOC, RHOJ, RIMS1, RIT1, RMND1, RNF13, RNF6, RNPEP, ROR2, RPL11, RPL13, RPL19, RPL23, RPL23A, RPL31, RPL35, RPL35A, RPL5, RPL9, RPS10, RPS15, RPS15A, RPS19, RPS24, RPS27, RPS27A, RPS29, RPS4X, RPS6, RPS6KA3, RPS8, RPSA, RRAS, RSPO2, RUBCN, RXRB, S100A10, S100A8, S100A9, S1PR5, SAT1, SATB2, SC5D, SCARB2, SCD, SCN2B, SCN4B, SCO1, SCO2, SCRN1, SCYL1, SDHAF2, SELENOI, SELENOP, SELPLG, SEMA4A, SENP2, SERPINB6, SERPINF1, SERPING1, SERPINH1, SFN, SFRP1, SGF29, SH3BGRL2, SH3PXD2B, SHC1, SIAE, SIX2, SLC11A1, SLC12A2, SLC13A4, SLC16A3, SLC17A6, SLC18A2, SLC22A8, SLC23A2, SLC24A1, SLC29A3, SLC2A5, SLC30A4, SLC35F1, SLC39A10, SLC39A13, SLC39A3, SLC47A1, SLC49A4, SLC4A4, SLC6A12, SLC6A13, SLC6A20, SLC6A3, SLC7A11, SLC9B1, SLPI, SLU7, SMARCA4, SMOX, SMPD1, SNAI1, SNRNP27, SNRPB, SNX14, SNX18, SNX5, SOCS1, SOD1, SOD2, SORD, SORL1, SOX11, SOX2, SOX9, SPHK2, SPP1, SPRY2, SPTBN2, SQLE, SRD5A1, SREBF1, SREBF2, SRPK2, STAB1, STAT3, STAT5A, STAT5B, STAT6, STIM1, STIP1, STK11, STK39, STMN1, STOX1, STXBP4, SULF1, SULT1A1, SUMO1, SURF1, SYNDIG1, SYNE2, SYNJ2, TACO1, TAFA2, TANK, TBCB, TBX15, TBX21, TBXAS1, TCN2, TENM3, TEP1, TERF2, TES, TF, TFAP2A, TFAP2B, TG, TGFBI, TGFBR2, TGM1, TGM2, THBD, THBS2, THRB, TIMELESS, TIMP3, TLE4, TLL2, TLR2, TMCO1, TMED2, TMEM127, TMEM164, TMEM37, TMEM45A, TMPO, TMSB10, TMX2, TNFRSF11A, TNFRSF12A, TNFRSF1B, TNFSF13, TNIP1, TNK2, TPH1, TPI1, TPM1, TPM3, TPM4, TRAPPC4, TRPC3, TSHR, TSPAN8, TSPO, TTBK2, TTC39A, TTLL5, TUBA1A, TUBA1B, TUBB3, TUBB4B, TUFM, TXNL4A, TYRO3, UBA5, UBE2C, UBE3C, UBLCP1, UBQLN1, UBQLN4, UCN, URM1, USH2A, USP3, USP5, VAPA, VEGFA, VGF, VIL1, VIM, VIP, VPS39, VSNL1, VTI1A, VTN, VWF, WFS1, WHRN, WIF1, WNT2, WNT5A, WT1, WWOX, XBP1, XIAP, XPO1, XXYLT1, XYLT2, YIF1A, YIPF3, ZBTB7A, ZDHHC2, ZFP36, ZMAT3, ZNF365

Column: 13195_2021_810_MOESM9_ESM.xlsx-NegativeEnriched_Amygdala-SYMBOL
Caption: DisGeNET (version v7.0; http://www.disgenet.org/) gene sets (Additional file 1: Supplementary Figure S3; Supplementary Tables **8**)  Additional file 9
Genes (1145): A2M, A4GALT, ABAT, ABCA1, ABCA4, ABCC2, ABCC9, ABCG1, ABHD12, ABL1, ACADS, ACHE, ACO2, ACOT2, ACSL6, ACTA2, ACTN2, ACTN4, ACVR1, ACVRL1, ADAMTS9, ADAMTSL2, ADARB1, ADCY2, ADCY5, ADCY7, ADH7, ADM, ADORA2A, ADORA2B, ADORA3, ADRA1B, ADRA2C, ADRB1, AGER, AGRN, AGT, AGTR2, AK2, AKAP6, AKT1, ALAD, ALDOB, ALKBH8, ALPK1, ALPK2, ALPL, AMMECR1, ANG, ANK3, ANKK1, ANKLE2, ANKS1A, ANXA11, AP3S2, APC, APC2, APOE, APPL1, AR, ARAF, ARFGAP1, ARHGAP10, ARHGAP23, ARHGAP30, ARHGEF28, ARID1A, ARL3, ARMH3, ARRDC3, ARX, AS3MT, ASAH1, ASIC1, ASPG, ATAD5, ATF1, ATG16L1, ATM, ATP13A2, ATP1A2, ATP1A3, ATP2A3, ATP2B1, ATP5PF, ATXN7, AURKB, AUTS2, AVP, AXIN1, AXL, B2M, B9D2, BAD, BAG1, BARD1, BAX, BBC3, BBS2, BBS5, BBS7, BCAS1, BCL2, BCL6, BCOR, BCR, BEST3, BFSP2, BIN1, BIRC2, BIRC3, BLTP3A, BMAL1, BMP2, BMPR1B, BRAF, BRD2, BRSK1, BRSK2, C1QBP, C4A, CABIN1, CACNA1C, CACNA1D, CACNA2D1, CACNB3, CACNB4, CALR, CALR3, CALU, CAMK1, CAMK2B, CAMK2D, CAMKK2, CANX, CARD11, CARMIL2, CARS1, CARTPT, CASK, CASP3, CASP7, CASP8, CASP9, CAST, CASZ1, CAT, CAV1, CCDC141, CCDC88C, CCDC92, CCKAR, CCL3, CCND1, CCND2, CCNE1, CCR1, CCR5, CCRL2, CD14, CD2AP, CD36, CD68, CD81, CD83, CD86, CD9, CDCA7, CDH1, CDH5, CDK5RAP2, CDK8, CDKN2B, CEP104, CEP152, CEP55, CFL1, CFTR, CHAT, CHD4, CHD7, CHFR, CHGA, CHMP2B, CHPT1, CHRM2, CHRNB2, CHUK, CISD2, CIT, CIZ1, CKB, CLCN5, CLDN1, CLDN11, CLN5, CLNK, CLU, CNKSR2, CNR1, CNTN6, CNTNAP2, COG5, COL11A1, COL11A2, COL18A1, COL2A1, COL9A2, COL9A3, COX10, COX4I1, COX6B1, COX8A, CP, CPAP, CREBBP, CRH, CRHR2, CRK, CRY2, CRYAB, CSF1, CSF1R, CSF3R, CSK, CSPP1, CST3, CTCF, CTNNA1, CTNNA2, CTNNA3, CTSB, CUX1, CX3CR1, CXCL14, CYB5A, CYCS, CYGB, CYP1B1, CYP2D6, CYP2S1, CYP3A4, CYTH1, CYTL1, DAB2IP, DACT3, DBP, DBR1, DCLK3, DCN, DDAH1, DDAH2, DDC, DEF6, DENND4B, DES, DESI2, DEUP1, DGAT2, DGKB, DGKD, DGKH, DGKZ, DHRS7, DIABLO, DLG4, DLL1, DNAJC21, DNM2, DNMT3A, DOCK2, DOK7, DONSON, DPF3, DPP6, DRD2, DRD3, DRD4, DTX3, DYRK1B, E2F1, E2F8, EBF1, ECE1, ECHS1, EDNRB, EEF1B2, EEF2, EEF2K, EGLN1, EHMT2, EID1, EIF2S1, EIF2S3, EIF3F, EIF6, ELAVL3, ELK3, ELMO1, ELOVL2, ELOVL5, ENTPD2, EP300, EPAS1, EPB41L3, EPC2, EPCAM, EPHA10, EPHA2, EPHA7, EPHA8, EPHB1, EPHB2, EPHX1, EPHX2, EPOR, ERAP1, ERBB3, ERCC2, ERG, ESR1, ESRRA, EVL, EZH2, F3, FA2H, FANCG, FBXL19, FBXO32, FBXO7, FGD2, FGD5, FGF1, FGF17, FGF18, FGF3, FGF5, FGF9, FGFR2, FGFR3, FHOD3, FJX1, FKBP5, FKRP, FLCN, FLNA, FLT1, FLT3, FLT4, FN1, FNBP1, FNDC5, FOXC2, FOXF1, FOXM1, FOXO3, FOXP1, FOXRED1, FRAS1, FRMD4B, FST, FTL, FZD4, G6PD, GAB1, GABRA2, GABRA5, GABRG1, GABRG3, GABRR2, GAD1, GAD2, GAL, GALNT13, GALT, GAMT, GAP43, GATM, GBX2, GCDH, GCH1, GCLC, GDNF, GFM2, GGT1, GH1, GIPR, GIT1, GJA1, GJB1, GJC1, GLB1, GLI3, GLP1R, GLUL, GMNN, GNAI2, GNAL, GNAO1, GNAS, GNAT2, GNB4, GP1BB, GPC3, GPC5, GPD2, GPR155, GPR34, GPT, GPX1, GPX4, GPX6, GRB14, GRID2, GRIK2, GRIN1, GRK2, GRM2, GRM5, GRM7, GRM8, GSR, GSS, GSTM1, GSTT2, GUCY1A1, GUF1, GYPC, HACD1, HADHB, HAPLN1, HCN4, HERPUD1, HEY1, HEY2, HEYL, HFE, HGF, HHEX, HHIP, HHIPL1, HIC1, HIP1R, HJV, HLA-A, HLF, HMG20A, HMGN5, HNRNPDL, HNRNPK, HNRNPL, HRAS, HRC, HRH3, HSF4, HSPA2, HSPB6, HSPG2, HTR1A, HTR1B, HTR2B, HTRA2, ICAM1, ID3, ID4, IDH1, IDO1, IFIH1, IGF1R, IGFBP2, IGFBP3, IGFBP7, IHH, IKBKB, IKZF1, IKZF4, IL10RA, IL12A, IL18, IL1B, IL2RA, IL33, INF2, ING1, INPP5A, INPP5E, INPPL1, INTS1, IQSEC1, IRAK1, IRF4, IRS1, IRS2, ITGA2B, ITGA7, ITGAL, ITGAM, ITGB1, ITGB2, ITGB3, ITGB4, ITPR1, ITPR2, JAG2, JAK3, JAZF1, JMJD6, JSRP1, JUN, JUND, JUP, KAT8, KCNA5, KCND3, KCNE5, KCNH1, KCNH2, KCNJ10, KCNJ11, KCNJ2, KCNJ4, KCNJ5, KCNK2, KCNK3, KCNN2, KCNT1, KDM1A, KDM3B, KEAP1, KIF14, KIF1A, KIF3C, KIF5A, KIF5B, KIF5C, KITLG, KLF14, KLF6, KMT2A, KMT2B, KMT2E, KRAS, KRT17, KRT2, LAIR1, LAMA5, LAMC2, LARP7, LAT, LDHB, LEPR, LHCGR, LHX3, LIMS2, LIPC, LLGL1, LMNA, LMTK1, LOX, LPAR1, LRAT, LRCH1, LRIG1, LRRC8A, LSM5, LTA, LTC4S, LTK, LYL1, MAD1L1, MAD2L2, MAG, MAGT1, MAL, MALT1, MAN2B1, MAN2C1, MAOA, MAOB, MAP2K7, MAP3K10, MAP3K5, MAPK9, MARK1, MAT1A, MAT2A, MATK, MAX, MBD2, MBD5, MBOAT1, MBOAT2, MBP, MCAM, MCL1, MCOLN1, MDH1, MDK, MDM4, MECOM, MED12, MED12L, MED13L, MEIS1, MEIS2, MERTK, MET, METTL6, MFSD2A, MGAT5B, MIER2, MIF, MLC1, MLH3, MLKL, MLLT10, MME, MMP11, MMP2, MOB2, MOBP, MOG, MPL, MPO, MRAS, MSH3, MSLN, MSN, MST1R, MT3, MTA1, MTCL1, MTDH, MTM1, MUC1, MUC19, MUC2, MYB, MYBPC3, MYC, MYH11, MYH7, MYH9, MYL4, MYO18B, MYO1B, MYOC, MYPN, N4BP2L2, NACA, NARS2, NAV2, NCAPD3, NCF1, NCK1, NCOA3, NDE1, NDRG2, NDUFA1, NDUFA11, NDUFA13, NDUFA2, NDUFA6, NDUFB10, NDUFB11, NDUFB3, NDUFB8, NDUFB9, NDUFS2, NDUFS3, NDUFS4, NDUFS6, NDUFV1, NDUFV2, NEBL, NEDD4L, NEIL1, NEUROD1, NEXN, NF1, NF2, NFATC2, NFE2L2, NFKB1, NFKB2, NFKBIA, NHERF2, NKAIN1, NKX2-1, NOL3, NOP53, NOS2, NOS3, NOTCH1, NOTCH2, NOTCH3, NPC1, NPHP3, NPHP4, NPM1, NPPA, NPY, NPY5R, NR1D1, NR1H2, NR3C1, NRARP, NRG1, NRXN3, NSA2, NTRK1, NTRK3, NTS, NUP155, NUS1, OBSCN, OCA2, OPRK1, OSBPL5, OXSR1, OXT, P2RY12, PABPC1, PAK2, PALB2, PAM, PARK7, PARN, PASK, PAX5, PAX6, PC, PCDH10, PCNX3, PCSK1N, PCSK9, PDE10A, PDE4A, PDE4B, PDGFA, PDGFC, PDLIM3, PDYN, PECAM1, PENK, PEPD, PER1, PER2, PER3, PFKM, PGM3, PHACTR1, PHC1, PHF3, PHGDH, PHYH, PIGP, PIK3CA, PIK3R1, PINK1, PITPNM3, PKD1, PKN1, PKNOX2, PLA2G4A, PLA2G7, PLAUR, PLCB1, PLCB4, PLCG1, PLD2, PLEC, PLG, PLK1, PLN, PLP1, PLPP3, PMP22, PNKP, PNPLA2, PNPT1, POLE, POLG, POMC, POMGNT1, POSTN, POT1, POU2F2, POU3F3, PPARD, PPARGC1B, PPFIBP2, PPIA, PPM1D, PPP1R13L, PPP1R1A, PPP1R1B, PPP2R3A, PPP3CA, PQBP1, PRDX1, PRDX6, PRKCB, PRKCH, PRKCQ, PRKCZ, PRKD1, PRL, PROM1, PRR12, PRRT2, PSAT1, PSD3, PSEN2, PTEN, PTGS1, PTGS2, PTK2, PTMA, PTPN11, PTPRA, PTPRD, PTRHD1, PTX3, PUS7, PVALB, PWWP2B, QDPR, RAB7B, RAPGEF3, RAPSN, RARB, RASGRP1, RASGRP3, RASL10B, RASSF1, RB1, RBCK1, RBFOX1, RBM20, RBM3, RCSD1, RECK, REEP3, RELA, RELN, RFLNB, RFX4, RFX5, RFX7, RGS9, RHOB, RHOH, RNASE6, RNF114, RNF13, RNF6, ROM1, ROR1, RORA, RP9, RPE65, RPGR, RPL13, RPL14, RPL19, RPL23, RPL26, RPL27, RPL27A, RPL31, RPL35A, RPL36, RPL37A, RPL5, RPL9, RPLP2, RPS10, RPS15, RPS17, RPS2, RPS24, RPS26, RPS27A, RPS28, RPS29, RPS6KA4, RPS6KB2, RPS7, RPS8, RRAD, RS1, RSPO1, RTEL1, RUNX1, RYK, RYR1, RYR2, S100B, S1PR5, SALL1, SALL3, SAT1, SBDS, SBK1, SBSPON, SCARB1, SCMH1, SCN10A, SCN1A, SCN1B, SCN4B, SCN5A, SCP2, SCTR, SCYL1, SDC4, SDHB, SDHC, SELENOP, SELPLG, SEMA4A, SERPINE1, SESN2, SETD2, SETDB1, SF3B1, SFRP5, SGCE, SGK1, SH2B3, SHANK3, SIGMAR1, SIL1, SIM1, SIRT4, SIRT7, SLC12A2, SLC12A5, SLC13A5, SLC16A8, SLC18A3, SLC19A3, SLC1A3, SLC25A1, SLC25A37, SLC25A4, SLC29A1, SLC2A1, SLC2A4, SLC2A5, SLC40A1, SLC4A2, SLC4A3, SLC5A5, SLC5A7, SLC6A1, SLC6A20, SLC6A8, SLC8A1, SLC8A3, SLC9A3, SLIT3, SLX4, SMAD1, SMAD9, SMARCA4, SMARCD1, SMARCD2, SMPD3, SNCB, SNCG, SNRNP70, SNX32, SOCS3, SOD1, SOD2, SON, SORL1, SOX11, SOX2, SOX4, SOX5, SP1, SPARC, SPEG, SPEN, SPG7, SPI1, SPP1, SQSTM1, SRA1, SRC, SREBF1, SRSF10, SRSF2, SRSF5, SS18L1, SSPN, SST, ST3GAL4, STARD8, STAT4, STAT5B, STC2, STIL, STIM1, STK11, STK26, STK32A, STK38, STK40, STMN1, STRA6, STT3B, STX2, STXBP1, SULT4A1, SUN1, SURF1, SUZ12, SYNE2, SYT2, TAB1, TAC1, TAC3, TACR1, TAF13, TAF1D, TAP1, TBC1D4, TBK1, TBX3, TBX4, TCAP, TCF3, TCF7, TCF7L2, TCTN1, TCTN3, TDRD7, TESK2, TET2, TET3, TF, TFRC, TGFA, TGFBR1, TH, THRB, TIMP3, TINF2, TKT, TLR2, TLR4, TMEM117, TMEM151A, TMEM25, TMEM67, TMOD1, TNFAIP6, TNFRSF10A, TNFRSF12A, TNFRSF1A, TNFRSF21, TNFRSF4, TNFSF10, TNIK, TNK2, TNNC1, TNNT2, TNS2, TOB2, TP53, TP53BP2, TPM2, TPM3, TRAIP, TRDN, TREM2, TRERF1, TRH, TRPA1, TRPC3, TRPM7, TSC1, TSC22D3, TSEN34, TSEN54, TSHZ1, TSPAN2, TTN, TUBB3, TUBB4A, TUBG1, TXNIP, UBE2C, UBE2E2, UBQLN2, UCN, UCN3, UCP2, UPB1, UPF3B, UQCRQ, UST, UTS2, VAMP1, VAX1, VCAM1, VCAN, VCL, VDR, VEGFA, VEGFB, VIP, VPS26A, VSX2, WDR1, WDR4, WDR62, WFS1, WHRN, WIPF1, WNK1, WNK4, WNT10B, WNT3, WRN, WT1, XPC, XPO1, XRCC3, XRCC5, YBX1, ZC3H11A, ZC3HC1, ZEB1, ZFHX3, ZFP57, ZFYVE27, ZIC3, ZNF366, ZNF462, ZNRF3

Column: 13195_2021_810_MOESM9_ESM.xlsx-PositiveEnriched_Amygdala-SYMBOL
Caption: DisGeNET (version v7.0; http://www.disgenet.org/) gene sets (Additional file 1: Supplementary Figure S3; Supplementary Tables **8**)  Additional file 9
Genes (885): ABCA5, ABCA6, ABCA8, ABCA9, ABCB1, ABCD3, ABCE1, ACAD8, ACOT1, ACP1, ACSL4, ACVR1, ACVR1C, ADAM10, ADAMTS13, ADAMTS2, ADCY1, ADCY3, ADCY8, ADRA2A, AFF3, AFF4, AFG1L, AGRP, AGTPBP1, AHCY, AK5, AKAP10, AKAP13, AKAP6, AKT3, ALDH1A3, ALDH3A2, ALG13, ALG14, ALKBH8, ALOX12B, ALX4, ANGPT1, ANKRD55, ANO4, ANTXR2, ANXA1, ANXA2, ANXA7, AP2B1, AP3B1, AP3D1, APAF1, APEX1, APP, AR, ARHGAP26, ARHGAP28, ARHGAP35, ARID5B, ARL14EP, ARL5B, ARL6, ASCL1, ASNS, ASTN1, ASXL1, ASXL3, ATP6AP2, ATP9B, AVL9, BACE1, BAIAP2L1, BBS1, BBS10, BBS12, BCHE, BCL2, BCL2A1, BDNF, BGLAP, BGN, BHLHA9, BIRC5, BMAL1, BMP6, BMP7, BOC, BOP1, CACNA1C, CACNA1E, CACNA2D1, CACNB2, CACUL1, CADM1, CADPS2, CALB2, CALD1, CALR, CALU, CAPN1, CBFB, CBL, CBX5, CCBE1, CCDC40, CCN2, CCNA1, CCND1, CCND2, CCNF, CCNH, CCT5, CD24, CD276, CD36, CD5, CD55, CDC45, CDC50B, CDCA8, CDH1, CDH13, CDH2, CDH23, CDH7, CDH9, CDK12, CDK14, CDKL2, CDS1, CDYL, CECR2, CEMIP, CENPF, CEP41, CERS6, CES1, CFAP45, CHD1L, CHD3, CHL1, CHRFAM7A, CHRM5, CHRNB2, CISD2, CLDN1, CLDN3, CLEC10A, CLEC11A, CLNS1A, CLOCK, CLPB, CLPTM1L, CLRN1, CLSTN2, CMTR2, CNIH3, CNKSR2, CNNM1, CNPY2, CNR1, CNTNAP4, COL12A1, COL13A1, COL1A1, COL1A2, COL3A1, COL4A2, COP1, COPS7A, CP, CPT1C, CRB2, CREB1, CREM, CRHBP, CRYM, CSNK1A1, CTBP2, CTF1, CTH, CTSC, CTTN, CUL3, CUL4B, CXCR4, CYP1B1, CYP26A1, CYP7B1, DAB1, DAPK1, DBN1, DBNL, DCAF7, DCC, DCDC2, DCN, DCTN5, DDR2, DDX51, DEPDC5, DGKB, DHCR24, DHCR7, DIAPH1, DIO3, DIP2C, DLC1, DLEC1, DLG2, DLG3, DLGAP2, DLX1, DNAAF1, DNAAF19, DNAAF5, DNAH1, DNAH11, DNAH5, DNAH8, DNAH9, DNAI1, DNAJB13, DNAJC6, DNAL1, DOCK4, DOCK9, DOK1, DOK5, DPP4, DPP6, DPYD, DRC1, DRC2, DROSHA, DSC1, DSPP, DSTN, DTX4, DUSP4, DYNC2H1, DYRK2, EBP, ECM2, EDA, EFEMP1, EFNB2, EGR2, EGR3, EHD3, EIF2AK1, EIF2S1, EIF3E, EIF4E, EMB, ENO1, ENOX2, EPCAM, ERCC4, ERRFI1, ESR1, ETNK1, ETV1, ETV4, EVC2, F13A1, F2RL1, FABP7, FAM180A, FARP2, FARSB, FAT2, FAT4, FBLN1, FBLN2, FBN1, FBN2, FBXO21, FBXW11, FDFT1, FER, FGF10, FGF13, FGL2, FKBP5, FKTN, FMR1, FN1, FOLR2, FOSL2, FOXC1, FOXC2, FOXF2, FOXO1, FRMD4A, FSTL1, FTSJ1, FURIN, FYN, FZD3, GABRA2, GABRA3, GABRA5, GABRB1, GABRB3, GABRR1, GALNT3, GATA3, GDA, GGH, GJB2, GJB6, GLA, GLB1, GLS, GLYAT, GNAI1, GNAQ, GOPC, GPC3, GPC4, GPD1, GPD2, GPN1, GPR150, GPRC5A, GRB14, GRIA1, GRIA2, GRID1, GRIN2A, GRIN2B, GRIN3A, GRIP1, GRK3, GRM5, GRM7, GRWD1, GSS, GSTM1, GSTM4, GUCY2F, HCN1, HDAC9, HDLBP, HEXA, HGF, HIKESHI, HLTF, HMGCR, HMGN5, HNRNPAB, HOMER1, HOMER2, HSD11B1, HSD17B10, HSP90B1, HSPA12A, HSPA1B, HSPA4, HSPA5, HSPA8, HSPD1, HTR1A, HTR3A, HYCC1, HYDIN, ICAM5, IDH1, IFI27, IFT122, IGBP1, IGF1R, IGF2, IGF2R, IGFBP2, IGFBP3, IKZF2, IL11, IL16, IL4, IMPA1, INA, ING1, IPCEF1, IPO5, IQGAP2, IRS1, IRS2, ITGA4, ITGA8, ITGB3BP, JAZF1, JUN, KAT8, KBTBD11, KCNC4, KCND3, KCNJ13, KCNJ6, KCNMA1, KCNN2, KCNQ2, KCTD12, KHDRBS2, KIF21A, KIF3A, KIT, KITLG, KLF13, KLF14, KLF5, KLHL27, KPNA2, KPNA3, KRAS, LAMB1, LATS2, LCAT, LDHA, LDLR, LEFTY2, LEPR, LGALS3, LGI1, LGR6, LHX2, LIF, LIN7A, LINS1, LIPA, LIPC, LLGL2, LMAN2L, LMO1, LMX1A, LOX, LPGAT1, LPL, LRRC56, LRRC59, LRRC7, LRTOMT, LSAMP, LUM, LY6E, LYVE1, LZTR1, MACROD2, MAF, MAFF, MAP2K4, MAP3K5, MAP4K3, MAPK1, MARVELD2, MAS1, MAT1A, MBD5, MBTPS2, MCM2, MDGA1, MED14, MED28, MET, METTL23, MKKS, MLH3, MMP14, MMP2, MMUT, MPDZ, MPO, MRC1, MRC2, MSH3, MSL3, MSLN, MSRA, MST1R, MSX1, MTTP, MYBL2, MYCL, MYCN, MYLK, MYO18B, MYO1A, MYO5B, MYT1L, NABP1, NAPG, NBEA, NCAM1, NCKAP5, NCOA1, NCS1, NDC1, NDNF, NECTIN1, NEDD4, NEGR1, NEK7, NF2, NFIB, NFIX, NKAP, NLGN1, NNAT, NNMT, NOP16, NOS1, NPHP1, NPR3, NPTX2, NPY1R, NPY2R, NR2C1, NR2C2, NR2F2, NR3C2, NR4A3, NRCAM, NRG1, NRG3, NRIP1, NRP1, NRP2, NRXN1, NSDHL, NSF, NT5DC1, NTF3, NTF4, NTNG1, NTNG2, NTRK3, NUDT21, NUP133, NUS1, NXN, ODAD1, ODAD4, ODC1, OGN, OIT3, OLFM4, OLFML2A, OLFML2B, OPCML, OTOGL, OXR1, OXTR, PAIP2, PAK1, PAK3, PANK2, PARP1, PAWR, PCDH19, PCDH9, PCLO, PCSK1, PCSK5, PCYT1B, PDE11A, PDE9A, PDGFD, PDHA1, PDHX, PDIA3, PDK2, PEA15, PEX12, PEX13, PEX16, PEX19, PEX3, PEX5, PEX5L, PEX6, PEX7, PFKL, PGRMC1, PHB1, PHF6, PIGB, PIGN, PLA2G6, PLAT, PLCE1, PLOD2, PLPP1, PLSCR4, PLXNC1, PMEL, PMS1, POLR1D, POLR3K, POMK, POPDC1, PORCN, POT1, PPM1E, PPP1CB, PPP3CB, PPP3CC, PPP6C, PRDM8, PRICKLE2, PRKAA1, PRKAA2, PRKAR1A, PRKCA, PRKCE, PRKCG, PRKCI, PRKDC, PRMT6, PRNP, PROKR2, PRPS1, PRSS8, PSD3, PTEN, PTER, PTGDS, PTGER2, PTGER3, PTGFR, PTGS2, PTK2, PTK2B, PTPN14, PTPN22, PTPN3, PTPRC, PTPRF, PTPRG, PTPRK, PTPRO, PUM1, RAB11A, RAB39B, RAC3, RAD21, RAD51C, RAN, RAP2A, RAPGEF5, RAPH1, RASA1, RASGRF1, RASL11A, RASSF8, RAX, RB1, RELN, RGMB, RHOJ, RIMS1, RIMS2, RIN1, RLIM, RNASEH2C, RNF182, RNF41, RNF6, RNPEP, ROCK2, RPGRIP1L, RPS6KA2, RPS6KA6, RRM2B, RSPH1, RSPH3, RSPH4A, RSPH9, RSPO2, RSPO3, RTL6, RXRA, RYR2, S100A10, SACK1H, SCAPER, SCD, SCNN1A, SDF2L1, SEC61A1, SEMA3D, SEMA4F, SEPTIN9, SERAC1, SERPINA3, SERPINB6, SERPING1, SEZ6L, SFRP2, SGCD, SH3BGRL2, SHANK2, SHOC2, SIX1, SIX2, SLC13A4, SLC16A2, SLC17A5, SLC17A7, SLC19A1, SLC1A1, SLC1A4, SLC20A2, SLC22A2, SLC26A2, SLC26A4, SLC2A3, SLC30A6, SLC33A1, SLC35A2, SLC39A10, SLC39A3, SLC4A10, SLC4A7, SLC5A3, SLC5A5, SLC6A12, SLC6A13, SLC6A15, SLC7A8, SLC8A1, SLC9A7, SLIT2, SLIT3, SLITRK2, SLK, SMAD2, SMARCA2, SMARCA4, SMO, SMOC1, SMPD1, SNAI2, SNCA, SND1, SNX10, SNX27, SOCS1, SOCS2, SOD2, SORL1, SOX5, SPEF2, SPHK2, SPINT2, SPN, SPP1, SPR, SPRED2, SPRY4, SQLE, SRD5A1, SREBF2, SRGAP3, SRR, SSTR1, SSTR4, ST3GAL1, ST6GAL1, ST6GALNAC5, STAC, STAR, STIM2, STIP1, STK36, STK4, STRA6, STRAP, STRC, STT3B, STXBP6, SUCLA2, SULT1A1, SUZ12, SYN2, SYNJ2, SYT4, TAOK3, TBC1D1, TBC1D8B, TBCK, TBX15, TCF4, TDO2, TENM2, TENM4, TERT, TGFB2, THBD, THBS1, THPO, THRA, THRB, THSD4, TICRR, TIMP2, TIPARP, TLL2, TMCO1, TMEM132B, TMEM135, TMEM231, TMEM237, TMEM70, TNFAIP3, TNFRSF14, TNFRSF21, TNR, TNXB, TP63, TP73, TPI1, TPM3, TPX2, TRAF6, TRAPPC4, TRH, TRIM37, TRPC6, TRPC7, TSPAN8, TSPYL4, TTBK2, TTLL9, TUFM, TWIST1, TXNRD2, TYMP, UBA1, UBE2E1, UBE2E2, UBE3C, UBR4, ULK1, UMPS, UNC5C, USP27X, USP46, USP9X, UST, VAMP7, VEGFC, VGF, VIP, VNN1, VPS13A, VPS13B, VSX1, VTI1A, WAC, WASF1, WDPCP, WDR1, WDR35, WIF1, WNK3, WNT2B, WNT7A, XK, XKR4, XPNPEP3, YWHAG, ZBTB16, ZBTB18, ZBTB20, ZDBF2, ZDHHC13, ZEB2, ZFPM2, ZIC2, ZIC5, ZMAT3, ZMYND10, ZNF423, ZNF569, ZNF711, ZNF831, ZSCAN22
